Source: Rummagene, which extracts columns of genes from supplementary tables. Genes are given as human symbols even where the study used another organism, and not in the table's order.

Genes (38): AFF1, AFF4, BLNK, BTK, CBLB, CD19, CD79A, CD79B, CDK9, DAPP1, DUSP10, EAF1, EAF2, EFR3A, ELL, ELL2, ELL3, ERBB3, MAP4K1, MARVELD2, MLLT3, NAMPT, NBEAL2, OCEL1, OCLN, PIK3AP1, PIK3CD, PLCG1, PLCG2, PPP2R5C, PPP3CA, PPP3CB, PPP3CC, RASGRP3, SLC4A2, TIA1, VAV2, WDR20
Column: aging-15-205294-s005.xls-Supplementary_Table_4-Unnamed_1
Caption: proteins (Figure 6B). All types of interactions among these proteins have been summarized in **Supplementary Table 4**

Paper: PMC10756092
